Paper: PMC4000645
Gene lists read by software from the paper's tables and supplementary files (Rummagene). Names were converted to human gene symbols, whatever the organism studied; row order is not kept.

Column: MI2014-579279.nxml--Name
Caption: After binding, the leukocytes are inactivated and express more LIR-1 receptors [1, 16, 18–23] (**Table 3**)  Definitions of receptors and molecules mentioned in the paperKIR2DKIR2DL4LIR-1LIR-2CD80CD86CD9
Genes (6): CD80, CD86, CD9, KIR2DL4, LILRB1, LILRB2
